Paper: PMC12564438
Source: Rummagene, which extracts columns of genes from supplementary tables. Genes are given as human symbols even where the study used another organism, and not in the table's order.

Column: genes-16-01197.nxml-Table_4-Gene_Name
Genes (14): SMIM41 TSPAN11 RACGAP1 LALBA IRAK3 ETV6 AKAP3 ACSS3 SART3 GRIN2B ALG10B HMGA2 CACNA2D4 GATC

Column: genes-16-01197.nxml-Table_5-Gene_Name
Genes (5): TMEM106C CALCOCO1 DRAM1 RPH3A SINHCAF

Column: genes-16-01197.nxml-Table_6-Gene_Name
Genes (6): GRIN2B TSPAN11 CACNA2D4 ACSS3 RACGAP1 GATC
